Paper: PMC10789739
Source: Rummagene, which extracts columns of genes from supplementary tables. Genes are given as human symbols even where the study used another organism, and not in the table's order.

Column: 41598_2024_Article_51521.nxml-Table_1-Gene_name
Genes (7): KPNA1, KPNA2, KPNA3, KPNA4, KPNA5, KPNA6, KPNA7
